Paper: PMC3047082
Gene lists read by software from the paper's tables and supplementary files (Rummagene). Names were converted to human gene symbols, whatever the organism studied; row order is not kept.

Column: ijmsv08p0168.nxml--Gene_Symbol
Caption: Between patients with hypertension (n=9) and normotensives (n=9), we identified 49 differentially expressed genes: **3**  List of statistically significantly expressed genes. Unbold and bold: up and down regulated genes, respectivelyUBE3CLOC642313CD36LOC731602 /// METT11D1SLC4A1HLA-DRB1 /// HLA-DRB3 /// HLA-DRB4 /// HLA-DRB5 /// LOC100133484 /// LOC100133661 /// LOC731718NET1MOBKL3CHD1LSESN3ATF1AP2A2NCRNA00084TMEM43TMEM55APIP4K2AFAM32AFUCA1ZNF652RNF19BSMCR7LC4BPAMLH3ACP1C6orf62MICAL2PRDX6PCTPHERC2ZDHHC2C3AR1HLA-DPB1RABGAP1ABCA1NAIPNAMPThoxa2ABCG1HIP1FOLR3ERAP1hoaxHLA-DQA1 /// HLA-DQA2TCL1ACHURC1CFD
Genes (39): FOLR3, ZDHHC2, CHURC1, MICAL2, HLA-DPB1, PCTP, C3AR1, RABGAP1, ZNF652, CFD, CHD1L, PRDX6, C4BPA, PIP4P2, NAIP, SESN3, HIP1, UBE3C, ACP1, CD36, TMEM43, AP2A2, MLH3, NAMPT, PIP4K2A, ABCG1, NET1, ATF1, SLC4A1, RNF19B, HERC2, MOB4, FUCA1, FAM32A, ERAP1, MIEF1, TCL1A, C6orf62, ABCA1
